Gene lists read by software from the paper's tables and supplementary files (Rummagene). Names were converted to human gene symbols, whatever the organism studied; row order is not kept.

Genes (7): APC, BRAF, FGFR1, KRAS, MTOR, PIK3CA, TP53
Column: pone.0224253.s003.docx-0-Gene
Caption: agents include a PI3K mutation in all four main cell lines tested (S2 and **S3**)  Detailed profile of key genetic mutation in cell lines studied.(DOCX)  Click here for additional data file

Paper: PMC6812860
